Paper: PMC9553634
Gene lists read by software from the paper's tables and supplementary files (Rummagene). Names were converted to human gene symbols, whatever the organism studied; row order is not kept.

Column: 170_2022_10208_MOESM1_ESM.docx-9-VIII
Caption: and 5 means strongly agree. A final version of the questionnaire is given as **supplementary material**  Supplementary file1 (DOCX 88 KB)
Genes (5): KRT36, KRT37, KRT34, KRT31, KRT35
